Gene lists read by software from the paper's tables and supplementary files (Rummagene). Names were converted to human gene symbols, whatever the organism studied; row order is not kept.

Genes (14): ATF4, CD36, DGAT2, GAPDH, PDK2, PDK4, PFKM, RPL13, SLC2A4, SLC36A1, SLC3A2, SLC7A5, UCP3, VLDLR
Column: 10020_2024_Article_850.nxml-Table_1-Acronym

Paper: PMC11165837
